Paper: PMC7259759
Gene lists read by software from the paper's tables and supplementary files (Rummagene). Names were converted to human gene symbols, whatever the organism studied; row order is not kept.

Column: pone.0233978.s007.xlsx-153_genes-AAK1
Caption: of GO-terms. The resulting list consisted of 153 genes composed of 2235 exons, see **S4 Table**  Lists of human gene names of 153 orthologous human-mouse gene pairs of interest and of 507 orthologous human-mouse gene pairs containing ph1>50 introns both in human and mouse.Particular spreadsheets present exon-intron structure of the 153 genes, the first phase 1 introns, and the unique functional protein domains coded by the 1–1 exons of the 153 genes. 1. Jain A, Tuteja G. TissueEnrich: Tissue-specific gene enrichment analysis. Bioinformatics. 2019 Jun 1;35(11):1966–7. doi: 10.1093/bioinformatics/bty890 2. Carithers LJ, Moore HM. The Genotype-Tissue Expression (GTEx) Project. Biopreservation and Biobanking. 2015 Oct 1;13(5):307. doi: 10.1089/bio.2015.29031.hmm 3. Wang J, Vasaikar S, Shi Z, Greer M, Zhang B. WebGestalt 2017: a more comprehensive, powerful, flexible and interactive gene set enrichment analysis toolkit. Nucleic acids research. 2017 Jul 3;45(W1):W130-7. doi: 10.1093/nar/gkx356.(XLSX)  Click here for additional data file
Genes (152): ADGRB3 ADGRG6 ADGRL3 ADGRL4 ADRA1A ADRA1B ALCAM ARHGAP10 ARHGAP15 ARHGAP22 ARHGAP24 ARHGAP31 BCR CACNA1C CACNG2 CACNG3 CACNG4 CADM1 CASK CDH13 CDH2 CDH4 CDH8 CELSR1 CHN1 CHN2 CLSTN2 CNTN3 CNTN5 CNTN6 CRADD CRB1 DCC DGKB DISC1 DLC1 DNM3 EGFR EPHA3 EPHA4 EPHA5 EPHA6 EPHA7 EPHB1 EPHB2 ERBB4 ESR1 GABRA2 GABRB1 GABRB2 GABRG3 GFRA1 GNAI1 GNAQ GPC3 GPC4 GPC5 GPC6 GPM6A GPR176 GPR39 GRIA1 GRIA2 GRIA3 GRIA4 GRID2 GRIK1 GRIK2 GRIK3 GRIK4 GRM1 GRM3 GRM5 GRM7 GRM8 GSG1L GSK3B HCRTR2 HTR2A HTR2C IGF1R IGSF21 IL1RAPL1 IL1RAPL2 KALRN KCNH1 KCNJ3 KCNJ6 KIRREL3 LSAMP MAGI1 MAGI2 MAGI3 MAP1B MDGA2 NCAM1 NCAM2 NEGR1 NLGN1 NPSR1 NR3C2 NRG1 NRG3 NRXN1 NRXN3 NTM NTRK2 NTRK3 OPHN1 PCDH17 PDE4D PDE7B PHLPP1 PLCG2 PLCH1 PLCXD3 PPP1R1C PPP2R5E PPP3CA PRKCA PRKCB PRKCE PRKCZ PRKG1 PRKN PTPRD PTPRK PTPRM PTPRN2 RAPGEF1 RERG RIMS2 RIT2 RTN4RL1 SDK1 SHISA6 SLC16A7 SRGAP1 SRGAP3 STIM1 STIM2 SYT1 TENM1 TGFBR3 TMEM108 TOM1L2 TSHZ3 UNC5C UNC5D USH2A VWC2 VWC2L

Column: pone.0233978.s007.xlsx-153_exons-GENE; pone.0233978.s007.xlsx-153_introns-GENE
Genes (153): AAK1 ADGRB3 ADGRG6 ADGRL3 ADGRL4 ADRA1A ADRA1B ALCAM ARHGAP10 ARHGAP15 ARHGAP22 ARHGAP24 ARHGAP31 BCR CACNA1C CACNG2 CACNG3 CACNG4 CADM1 CASK CDH13 CDH2 CDH4 CDH8 CELSR1 CHN1 CHN2 CLSTN2 CNTN3 CNTN5 CNTN6 CRADD CRB1 DCC DGKB DISC1 DLC1 DNM3 EGFR EPHA3 EPHA4 EPHA5 EPHA6 EPHA7 EPHB1 EPHB2 ERBB4 ESR1 GABRA2 GABRB1 GABRB2 GABRG3 GFRA1 GNAI1 GNAQ GPC3 GPC4 GPC5 GPC6 GPM6A GPR176 GPR39 GRIA1 GRIA2 GRIA3 GRIA4 GRID2 GRIK1 GRIK2 GRIK3 GRIK4 GRM1 GRM3 GRM5 GRM7 GRM8 GSG1L GSK3B HCRTR2 HTR2A HTR2C IGF1R IGSF21 IL1RAPL1 IL1RAPL2 KALRN KCNH1 KCNJ3 KCNJ6 KIRREL3 LSAMP MAGI1 MAGI2 MAGI3 MAP1B MDGA2 NCAM1 NCAM2 NEGR1 NLGN1 NPSR1 NR3C2 NRG1 NRG3 NRXN1 NRXN3 NTM NTRK2 NTRK3 OPHN1 PCDH17 PDE4D PDE7B PHLPP1 PLCG2 PLCH1 PLCXD3 PPP1R1C PPP2R5E PPP3CA PRKCA PRKCB PRKCE PRKCZ PRKG1 PRKN PTPRD PTPRK PTPRM PTPRN2 RAPGEF1 RERG RIMS2 RIT2 RTN4RL1 SDK1 SHISA6 SLC16A7 SRGAP1 SRGAP3 STIM1 STIM2 SYT1 TENM1 TGFBR3 TMEM108 TOM1L2 TSHZ3 UNC5C UNC5D USH2A VWC2 VWC2L

Column: pone.0233978.s007.xlsx-153_first_phase1_introns-gene
Genes (112): AAK1 ADGRB3 ADGRL3 ADGRL4 ADRA1A ADRA1B ALCAM ARHGAP10 ARHGAP22 ARHGAP31 BCR CACNA1C CACNG2 CACNG3 CACNG4 CADM1 CELSR1 CHN1 CHN2 CLSTN2 CNTN3 CNTN5 CNTN6 CRADD CRB1 DCC DGKB DISC1 EGFR EPHA3 EPHA4 EPHA5 EPHA6 EPHA7 EPHB1 EPHB2 ERBB4 GFRA1 GNAI1 GNAQ GPC3 GPC4 GPC5 GPC6 GPM6A GPR176 GPR39 GRIA1 GRIA2 GRIA3 GRIA4 GRID2 GRIK1 GRIK2 GRIK3 GRIK4 GRM1 GRM5 GSG1L GSK3B HCRTR2 HTR2A IGF1R IGSF21 IL1RAPL1 IL1RAPL2 KALRN KCNH1 KCNJ6 KIRREL3 MAGI1 MAGI2 MAGI3 MAP1B MDGA2 NCAM1 NCAM2 NLGN1 NRG1 NRG3 NRXN1 NTM OPHN1 PHLPP1 PLCG2 PLCH1 PLCXD3 PPP2R5E PPP3CA PRKN PTPRD PTPRK PTPRM PTPRN2 RAPGEF1 RERG RIT2 RTN4RL1 SDK1 SLC16A7 SRGAP1 SRGAP3 STIM1 STIM2 SYT1 TENM1 TGFBR3 TMEM108 TOM1L2 TSHZ3 UNC5C UNC5D

Column: pone.0233978.s007.xlsx-153_first_phase1_introns-spliced_codon
Genes (15): AGA AGT ATM CAT GAA GCA GGCT GGT1 GLS GLYAT GUCY2C ITGA2B QPCT SERPINA1 TAT

Column: pone.0233978.s007.xlsx-507_genes-AAK1
Genes (505): ABI3BP ABL2 ABTB2 ACVR2A ADAM12 ADAMTS12 ADAMTS2 ADAMTS3 ADARB2 ADCY9 ADGRB3 ADGRG6 ADGRL3 ADGRL4 ADRA1A ADRA1B AFAP1L2 AGAP1 AGBL4 AGMO ALCAM AMBRA1 ANO6 APBB2 ARB2A ARHGAP10 ARHGAP15 ARHGAP22 ARHGAP24 ARHGAP31 ARID5B ARMH4 ARSB ASTN1 AVEN B4GALNT3 BABAM2 BARX2 BBS9 BCL11A BCR BICC1 BMERB1 BMP5 BMP6 BRINP3 C1QTNF7 C8orf34 CA10 CACNA1C CACNA2D3 CACNG2 CACNG3 CACNG4 CADM1 CADM2 CALN1 CAMK2D CASK CBFA2T2 CCDC85A CD247 CDH13 CDH2 CDH4 CDH8 CDK14 CELF2 CELF4 CELSR1 CHN1 CHN2 CHST11 CHST8 CHST9 CLMN CLMP CLSTN2 CMSS1 CNKSR3 CNTN3 CNTN5 CNTN6 CNTNAP2 COG5 COL18A1 COL26A1 COL5A2 CPE CPEB1 CPPED1 CPQ CRADD CRB1 CSMD1 CSMD3 CSRNP3 CSTPP1 CTDSPL CTNNA2 CTNNA3 CTNND2 CWC27 CYTH3 DACH1 DACH2 DCC DCDC2 DCLK1 DENND1A DGKB DIAPH2 DIAPH3 DIP2C DISC1 DLC1 DLG2 DLGAP1 DMD DNAJC6 DNM3 DOCK1 DOCK4 DOCK5 DOK6 DPP10 DPP6 DPYD DSCAM DSCAML1 DYNC1I1 EDA EDIL3 EEFSEC EFL1 EGFLAM EGFR EIPR1 ELMO1 ENOX1 ENTPD1 EPHA3 EPHA4 EPHA5 EPHA6 EPHA7 EPHB1 EPHB2 ERBB4 ESR1 ESRRG EXOC4 FAM171A1 FARS2 FBN1 FBXL17 FBXL7 FGF10 FGF7 FHIT FIGN FMN1 FNDC3B FOXN3 FREM2 FSTL5 GABRA2 GABRB1 GABRB2 GABRG3 GALNT13 GALNT17 GALNT18 GBF1 GFRA1 GHR GLI2 GNAI1 GNAQ GPC3 GPC4 GPC5 GPC6 GPHN GPM6A GPR176 GPR39 GRIA1 GRIA2 GRIA3 GRIA4 GRID2 GRIK1 GRIK2 GRIK3 GRIK4 GRIP1 GRM1 GRM3 GRM5 GRM7 GRM8 GSG1L GSK3B GSTCD HCRTR2 HDAC4 HDAC9 HIBADH HIPK2 HS2ST1 HTR2A HTR2C IGF1R IGFBP7 IGSF11 IGSF21 IKZF2 IL1RAPL1 IL1RAPL2 ITGA1 ITGBL1 ITPR1 ITPR2 ITPRID1 JAZF1 KALRN KAZN KCNH1 KCNH5 KCNH7 KCNH8 KCNIP1 KCNIP4 KCNJ3 KCNJ6 KCNK13 KCNQ1 KHDRBS2 KHDRBS3 KIRREL3 LAMC1 LARGE1 LCORL LDB2 LDLRAD3 LHFPL3 LHFPL6 LIN52 LIPC LPP LRCH1 LRMDA LRP1B LSAMP MACROD2 MAGI1 MAGI2 MAGI3 MAP1B MAP2K6 MAP3K5 MAP7 MB21D2 MDGA2 MEGF11 MEOX2 METAP1D MFHAS1 MKX MLLT3 MOB3B MRTFA MSI2 MSRA MTSS1 NCAM1 NCAM2 NDUFAF2 NEGR1 NELL1 NFIA NFIB NHS NIBAN1 NLGN1 NOL4 NOVA1 NPAS3 NPSR1 NR3C2 NR6A1 NRG1 NRG3 NRXN1 NRXN3 NSMCE2 NT5DC1 NTM NTRK2 NTRK3 OPCML OPHN1 OXR1 PACRG PARM1 PAX3 PBX1 PBX3 PCDH11X PCDH15 PCDH17 PCDH9 PDE4B PDE4D PDE7B PDGFC PDGFD PEX14 PGBD5 PHACTR1 PHACTR2 PHACTR3 PHLPP1 PIEZO2 PKHD1 PLCG2 PLCH1 PLCXD3 PLPP4 PLXDC2 POLA1 POU2F1 POU6F2 PPM1L PPP1R1C PPP2R2B PPP2R2C PPP2R5E PPP3CA PRDM16 PRKAG2 PRKCA PRKCB PRKCE PRKCZ PRKD1 PRKG1 PRKN PRRX1 PTPRD PTPRG PTPRK PTPRM PTPRN2 PTPRT RAB28 RAB8B RAD51B RALGPS1 RALYL RAPGEF1 RARB RASAL2 RBMS3 RERG REV3L RFTN1 RGS6 RGS7 RHBDD1 RHOJ RIMS2 RIT2 RNF150 RNF220 RNLS ROBO1 ROBO2 ROR1 RORB RSPH14 RSPO2 RSRC1 RTN1 RTN4RL1 RUNX1 RUNX2 RXRA SAMD12 SAMD4A SBF2 SCFD2 SDK1 SEMA3A SEMA3C SEMA3E SERGEF SEZ6L SGCZ SGIP1 SH3KBP1 SHISA6 SHLD1 SIK2 SKAP1 SKAP2 SLC16A10 SLC16A2 SLC16A7 SLC22A23 SLC24A3 SLC24A4 SLC25A21 SLC2A13 SLC35F1 SLC39A11 SLC44A5 SLC4A4 SLC9A7 SLCO3A1 SMAD6 SMURF1 SND1 SNTB1 SNX29 SOX5 SOX6 SPAG16 SPOCK1 SPOCK3 SPSB4 SRGAP1 SRGAP3 ST3GAL3 ST7 STIM1 STIM2 STK32B STK39 STON2 STOX1 STOX2 STPG2 STX8 STXBP6 SUCLG2 SUGCT SUSD4 SYNE1 SYT1 SYT16 SYT9 TAF3 TAFA1 TAFA2 TAFA4 TAFA5 TBC1D22A TBC1D8 TCF12 TCF4 TEAD1 TENM1 TGFBR3 THSD4 TLL1 TMEFF2 TMEM108 TMEM117 TMEM132D TMEM163 TOM1L2 TPD52L1 TPK1 TRAPPC9 TRDN TRHDE TSHZ2 TSHZ3 TSPEAR UBE2G1 UNC5C UNC5D USH2A USP6NL UST VGLL4 VTI1A VWC2 VWC2L WDR72 XKR4 ZBTB16 ZEB1 ZEB2 ZFAND3 ZFHX3 ZFPM2 ZMAT4 ZNF385B ZNF423 ZNF536 ZNRF1 ZSWIM5
